Gene lists read by software from the paper's tables and supplementary files (Rummagene). Names were converted to human gene symbols, whatever the organism studied; row order is not kept.

Genes (30): RALGPS2, MAP1LC3A, BANK1, MS4A1, CDKN1A, LCN2, CD79A, CD79B, SPINT2, AQP5, EBF1, BTLA, RPS27L, HRAS, DBI, AFF3, CD55, CSN3, FCHSD2, PGP, PAX5, BACH2, CRIP2, PHLDA1, MEF2C, FOXP1, KRT18, KRT8, MRPS6, LY6D
Column: btad431_supplementary_data.pdf-12-gene
Caption: of two cell types. Users could either use default immune markers provided by SEAGAL (**Supplementary Methods**)  Click here for additional data file

Genes (33): CD81, CD63, LY86, CTSB, NCR1, CST7, KLRK1, NR1I4, ACP5, TMSB10, LGMN, CD72, C1QA, APOE, XCL1, GZMB, CTSS, HEXB, C1QB, C1QC, XBP1, CTSW, CCL5, LCK, IL2RB, NKG7, RGS1, KLRD1, HMGN1, SH2D2A, CCL4, CD7, MS4A7
Column: btad431_supplementary_data.pdf-13-DSTN
Caption: of two cell types. Users could either use default immune markers provided by SEAGAL (**Supplementary Methods**)  Click here for additional data file

Genes (32): F13A1, PLTP, HDC, S100A8, EMP3, CSF3R, SORL1, GPX1, PID1, CXCR2, TAGLN2, IFITM3, IFITM1, PLAC8, S100A4, CLEC4D, PLD4, S100A9, GSR, MMP9, GDA, ALOX5AP, CRIP1, VIM, PBX1, CXCL16, MXD1, GRN, CCR2, AHNAK, ANXA2, SLPI
Column: btad431_supplementary_data.pdf-14-AIF1
Caption: of two cell types. Users could either use default immune markers provided by SEAGAL (**Supplementary Methods**)  Click here for additional data file

Paper: PMC10363022
